Gene lists read by software from the paper's tables and supplementary files (Rummagene). Names were converted to human gene symbols, whatever the organism studied; row order is not kept.

Genes (225): A2M, ACAN, ACP5, ACTA2, ADAMTS1, ADIPOQ, AIDA, ALPK2, ANKRD29, ARL4C, BAG2, BAMBI, BASP1, BDKRB2, BDNF, BEX1, BNC1, BOC, CA2, CAPN6, CCDC112, CCN6, CDH13, CEACAM8, CH25H, CHAD, CHI3L1, CHRDL2, CHST6, CLDN11, CLEC3A, CLEC4A, CLGN, CLU, CNIH3, CNMD, CNTN3, COL10A1, COL11A1, COL11A2, COL15A1, COL16A1, COL2A1, COL9A1, COL9A2, COL9A3, COLGALT2, COMP, COXFA4L3, CPA4, CPXM1, CRISPLD1, CRISPLD2, CSAD, CSGALNACT1, CTSK, CXCL14, CYTL1, DAAM1, DEFA4, DEPTOR, DPT, DRAM1, DYNC1I1, ECRG4, EFHD1, ENO2, EPYC, F13A1, F3, FAP, FAT3, FBN2, FGFBP2, FGFR3, FHL2, FMOD, FOS, FOSB, FRMD4B, FRZB, FSTL5, FXYD6, FZD2, GAS6, GBP1, GLDN, GLIPR1, GPNMB, GPRASP1, GPRC5A, GRAMD2A, GREM1, HAS2, HBA2, HBB, HBD, HEY1, HS3ST3A1, IBSP, IER3, IFIT1, IGF2BP3, IGFBP3, IGFBP4, IL17B, ITGA10, ITM2A, LAPTM5, LIMCH1, LOXL1, LPAR4, LPL, LTF, MAN1A1, MATN1, MATN2, MATN3, MEGF10, MEPE, MGARP, MGP, MIA, MME, MMP1, MMP13, MMP9, MST1, MVP, MXRA5, MYLK, MYO5C, NETO2, NFIA, NID2, NPC1, NQO1, NSUN6, NTN4, OGN, OMD, PANX3, PAPSS2, PCDH8, PCOLCE2, PDP1, PF4, PHLDA1, PHLDA2, PLK2, PMAIP1, PON3, POSTN, PPP1R14C, PRELP, PRKCZ, PRSS23, PRSS35, PSMB9, PTH1R, PTPRK, PTPRZ1, PTX3, PXYLP1, RBP4, RCAN2, RCSD1, RGMB, RGS4, RND3, RNF182, RPS4Y1, RRAGD, S100A8, S100B, SACS, SCG2, SCN3A, SCRG1, SERPINA1, SERPINA3, SERPINA5, SERPINB7, SERPINE1, SERTAD4, SLC13A5, SLC1A3, SLC27A2, SMIM43, SMOC2, SOST, SOX11, SOX8, SOX9, SPARCL1, SPP1, SPRY2, SQOR, SSPN, STMN2, SYNC, SYT11, TAGLN, TARDBP, TCEAL2, TCEAL7, TF, THRB, TMEFF2, TMEM132B, TMEM158, TMEM200A, TNFAIP8, TNIK, TOX2, UCHL1, UCMA, UGCG, VEGFC, VGLL3, VIT, WIF1, WSCD2, ZBTB20, ZNF385B
Column: pone.0044561.s004.doc-0-GROWTH_PLATE_vs_hfMSC_1
Caption: primary hfMSCs with prepubertal GP samples and identified many genes that are differentially expressed (**table S3**)  List of top hits of differentially expressed genes of pre-pubertal GP with their fold change in expression compared to undifferentiated hfMSCs. (DOC)  Click here for additional data file

Paper: PMC3489884
